Source: Rummagene, which extracts columns of genes from supplementary tables. Genes are given as human symbols even where the study used another organism, and not in the table's order.

Genes (685): ABCA1 ABHD5 ABI3 ABL2 ACAA2 ACAT1 ACP5 ACSL1 ACTN1 ACTN4 ADA2 ADAM17 ADAM28 ADIPOR1 ADM AFF4 AGMAT AHNAK AHR AIF1 AKAP13 AKR1A1 ANG ANKRD10 ANKRD35 ANKRD37 ANKRD44 ANP32A ANTKMT ANXA1 AP1S2 APBB1IP APOC1 APOC2 APOE APOL6 APP AREG ARID5B ARIH1 ARL2 ARL4A ARL4C ARPC1B ARRDC2 ARRDC3 ASPH ATF3 ATF4 ATG16L2 ATP13A3 ATP6V0A1 AVPI1 AZI2 B3GNT5 B4GALT1 BAG3 BATF BCAS2 BCAT1 BCL2 BEST1 BEX3 BHLHE40 BIN1 BLVRA BNIP3 BNIP3L BRD2 BTG1 BTG2 BTG3 C12orf57 C1QB C1orf162 C1orf54 C2 C5AR1 C9orf72 CADM1 CALCOCO2 CALM2 CARHSP1 CCL2 CCL20 CCL3 CCL3L3 CCL4 CCL4L2 CCL5 CCND1 CCND3 CCNH CCNL1 CD14 CD44 CD48 CD52 CD55 CD83 CD93 CDC123 CDKN1A CDKN2A CEBPA CFAP97 CFLAR CHCHD1 CHCHD7 CHD1 CHD2 CHI3L1 CHKA CHMP1B CHPT1 CIITA CITED2 CKS2 CLEC11A CLEC2B CLEC4A CLEC5A CLEC7A CLEC9A CLIC4 CLK1 CLTA CLU CORO1A CORO1B COXFA4L3 CREBBP CREBRF CREM CRYAB CRYBB1 CSF3R CSRNP1 CSTB CXADR CXCL2 CXCL3 CXCL8 CXCR4 CYBA CYFIP1 CYP19A1 CYRIA CYRIB CYSTM1 CYTH1 CYTIP DDIT3 DDIT4 DDX3X DEDD2 DENND4C DMXL2 DNAJA1 DNAJB1 DNAJB4 DNAJB9 DNASE2 DNPH1 DOK2 DPCD DUSP1 DUSP10 DUSP2 DUSP6 EBPL EGR1 EGR2 EGR3 EIF5 ELL2 ELMO1 EMD EMP3 EPB41L2 EPB41L3 EPC1 ERO1A EXOSC4 EZR FAH FAM111A FAM3B FAM53C FCGBP FCGR1A FCGR2A FCGR2B FCHO2 FGL2 FGR FILIP1L FKBP4 FLNA FNBP1 FNIP2 FOLR2 FOS FOSB FOSL2 FOXN2 FOXO3 FOXP1 FPR1 FRMD4A FSCN1 FTH1 FUCA1 FUOM FXYD5 G0S2 GAB2 GABARAP GABARAPL1 GADD45B GADD45G GADD45GIP1 GALE GAMT GAS6 GBE1 GBP1 GCHFR GCLC GFAP GIMAP1 GK GLDN GLS GLUL GNA13 GNG7 GNLY GOLGA4 GPATCH4 GPI GPNMB GPR183 GPR65 GPRIN3 GRK2 GSTM4 H2AX H2AZ1 H4C3 HAMP HBB HBEGF HERC5 HERPUD1 HEXIM1 HGSNAT HK2 HLA-DPB1 HLA-DQA1 HLA-DQA2 HLA-DQB1 HLA-DQB2 HLA-DRB5 HMGB2 HNRNPH1 HNRNPL HPGDS HSP90AA1 HSPA1A HSPA1B HSPA6 HSPB1 HSPD1 HSPH1 HYAL2 IBSP ICAM1 ID3 IER2 IER3 IER5 IFI30 IFIT1 IFIT2 IFIT3 IFITM3 IFRD1 IGSF6 IL10 IL1B IL1RAP IL1RN IL21R INAFM2 INF2 INPPL1 INSIG1 INTS6 IQGAP2 IRAK3 IRF1 IRF2BP2 IRF7 IRS2 ISG15 ISG20 ISOC2 ITGAV ITPRIP IVNS1ABP JARID2 JDP2 JMJD1C JOSD1 JUN JUNB JUND KCNAB2 KDM2A KDM6B KLF10 KLF2 KLF4 KLF6 KLF7 KLHL24 KLHL6 KMT2E KYNU LAP3 LCP1 LDHD LENG8 LGALS3 LGALS9 LILRB2 LMNA LPAR5 LRRFIP1 LRRK2 LTC4S LY6E LY96 LYZ MAFF MAN2A1 MANBA MAP1S MAP3K8 MARCHF2 MARCKSL1 MAT2A MBP MCL1 MCRIP1 MDM4 MED15 MEF2D MERTK METRNL MGAT1 MGST2 MICOS10 MIDN MIF MKNK2 MMP14 MPC2 MPEG1 MRPL12 MRPS23 MRPS34 MSLN MSRB2 MT-ATP8 MT-ND4L MT-ND6 MT1E MT1F MT1G MT1X MT2A MT3 MTUS1 MTX1 MX2 MXD1 MYADM MYDGF MYLIP MYO1G MYO5A MYO9B MYOZ1 N4BP2L1 NAA10 NAA20 NAF1 NAGK NAMPT NBDY NBEAL1 NDEL1 NDRG1 NDRG2 NDUFAF8 NDUFB8 NDUFC2 NEDD9 NFIL3 NFKB1 NFKBIA NFKBID NFKBIZ NIBAN1 NICOL1 NLRP3 NMB NME1 NR4A1 NR4A2 NR4A3 NRP2 NUCB2 NUDT14 NUDT5 NUMA1 NUP58 NUPR1 NXF1 OGA OGFRL1 OLFM2 OSER1 OSM OTUD1 P2RY11 P4HA1 PABPN1 PAPOLG PCBP2 PCF11 PDE4A PDE4B PDE4DIP PDGFB PDK4 PDPN PELI1 PER1 PHACTR1 PHACTR4 PHC2 PHF1 PHIP PHLDA1 PIH1D1 PIK3R5 PIM3 PKIB PLAUR PLIN2 PLP2 PLPP1 PLXNC1 PLXND1 PMAIP1 PMP22 PNPLA8 PNRC1 POLD4 POMC PPA1 PPDPF PPP1R10 PPP1R15A PPP1R15B PRDM1 PRDX1 PRKAG2 PRMT9 PRNP PROC PROCR PRR5 PSENEN PSMA2 PSMA4 PSMA6 PSMC2 PSME4 PTCRA PTEN PTGER4 PTGS2 PTK2B PTPRE PTPRN2 PTTG1 QPRT RALA RAMP1 RAPGEF1 RAPH1 RASGEF1B RBBP6 RBKS RBM39 REL RGCC RGS1 RGS2 RHOB RHOH RILPL2 RIPK2 RNASE1 RNASE2 RNASE3 RNF144B RPS17 RPS4Y1 RXRA S100A1 S100A10 S100A11 S100A4 S100A6 S100A8 SAP30 SAT1 SBF2 SCD SCIN SDC2 SDCBP SDS SEC61G SELENBP1 SELENOK SELENOP SERPINB6 SERPINB9 SERPINE1 SERPINF1 SERTAD1 SF3B6 SFMBT2 SGK1 SH3BP5 SHTN1 SIGLEC9 SLAMF8 SLC16A10 SLC20A1 SLC25A19 SLC2A3 SLC2A5 SLC38A2 SLC39A3 SLC40A1 SLC43A2 SMAP2 SMC4 SMCHD1 SMG1 SMIM3 SMIM30 SNAPC1 SNCA SNU13 SOD2 SPAG9 SPATA6 SPP1 SPR SPRY1 SQSTM1 SRGAP1 SRGN SRSF7 ST3GAL1 STAB1 STAT2 STEAP3 STK10 STK17B STMN1 STT3B STX11 STX16 SUN2 SUSD1 SUSD3 SYAP1 SYNDIG1 TAGAP TAGLN2 TAMALIN TASL TCEAL9 TCN2 TCOF1 TENT5A TES TET2 TFRC TGFBI TGFBR1 TGIF1 THBS1 TIMM8B TIMP1 TIPARP TIPE2 TMBIM4 TMEM107 TMEM119 TMEM176B TMEM91 TMIGD3 TMSB4X TMT1B TNF TNFAIP2 TNFAIP3 TNFAIP8 TNFRSF11B TNFRSF14 TNFRSF1B TOB1 TOB2 TRA2A TRA2B TREM1 TREM2 TRIB1 TSC22D2 TSC22D3 TSPAN13 TSPAN4 TSPO TTYH3 TUBA1B TUBB4B TWF2 TXNIP U2AF1 UBALD2 UBC UCP2 UPP1 UQCR11 USP36 USP53 UTRN VCAN VEGFA VIM VMO1 VPS37B VSIG4 VTI1A WIPF3 WSB1 XAF1 YPEL3 YPEL5 ZC3HAV1 ZFAND2A ZFAND5 ZFP36 ZFP36L2 ZFYVE16 ZMYM2 ZMYND8 ZNF267 ZNF302 ZNF331 ZNF385A ZNF394 ZNF480 ZNF593 ZNF90
Column: elife-77335-supp2.xlsx-mg-TAM_1-gene
Caption: subpopulations of TAMs, dendritic cells (DC), mast cells, B, T, NKT, and NK cells (**Supplementary file 2**)  Differentially expressed genes in the myeloid cell populations of the integrated dataset from newly diagnosed human GBM tumours of Pombo Antunes et al., 2021, and the 10× GBM tumours of Neftel et al., 2019

Genes (1326): A1BG A2M AAK1 ABCA1 ABCC4 ABCD4 ABHD11 ABHD5 ABI3 ABL2 ABR ABRACL ACAA1 ACAA2 ACOT13 ACP5 ACSL1 ACSM5 ACTN1 ACTN4 ACY3 ADAM10 ADAM28 ADCK2 ADCY7 ADGRE2 ADGRG1 ADIPOR1 ADISSP ADM ADORA3 ADRB2 AGFG1 AGPAT5 AHCY AHNAK AHR AIG1 AKAP9 AKT1 ALDH9A1 ALDOA ALG8 AMPD2 ANKH ANKRD11 ANKRD22 ANKRD37 ANKRD44 ANKRD49 ANXA1 ANXA2 AOAH AP1S2 AP2S1 APBB1IP APEX1 APMAP APOBEC3C APOBEC3G APOC2 APOL6 APPL2 ARB2A AREG ARFIP1 ARGLU1 ARHGAP12 ARHGAP15 ARHGAP18 ARHGAP22 ARHGAP24 ARHGAP25 ARHGEF6 ARID4A ARID5B ARL4C ARL5A ARL6IP5 ARL8B ARMCX2 ARMCX6 ARMH1 ARMH4 ARRDC1 ARRDC3 ARV1 ASCC2 ASGR1 ASH1L ASPH ATF3 ATF5 ATF6B ATF7IP2 ATG4C ATM ATP13A3 ATP1B3 ATP2A2 ATP2C1 ATP6V0C ATP6V1G1 ATRX ATXN3 AVPI1 AXL AZI2 AZIN2 B3GALT4 B4GALT4 BACH1 BAG3 BAZ2B BCAS2 BCAT1 BCL2 BCL2A1 BEX3 BHLHE40 BHLHE41 BIN1 BIN2 BLNK BLOC1S4 BLVRA BLVRB BMPR2 BNIP3 BNIP3L BOD1 BOD1L1 BOLA3 BRD10 BRD3 BRI3BP BRIX1 BROX BSDC1 BST2 BTG1 BTG3 C12orf75 C12orf76 C19orf38 C1orf162 C1orf54 C1orf56 C2 C3 C3AR1 C3orf38 C5AR1 C5orf15 CABIN1 CACNA2D4 CACNB4 CACYBP CADM1 CALHM6 CALM2 CALM3 CALR CARD16 CARHSP1 CBR4 CCDC167 CCDC186 CCDC50 CCDC66 CCDC88B CCDC92 CCL2 CCL20 CCL3 CCL3L3 CCL4 CCL4L2 CCL5 CCND1 CCNG1 CCNG2 CCRL2 CD163 CD180 CD33 CD37 CD44 CD48 CD52 CD53 CD55 CD83 CD84 CD93 CDC123 CDC50A CDK16 CDKN1A CDKN2A CEBPA CEBPZOS CENPW CEP63 CEPT1 CERS4 CFAP97 CFD CFLAR CH25H CHCHD10 CHD6 CHD7 CHD9 CHI3L1 CHMP1B CHMP4A CIMAP1B CIRBP CISD2 CITED2 CKB CKS2 CLEC11A CLEC2B CLEC5A CLEC9A CLIC4 CLU CMC2 CMTR2 CNIH4 CNOT2 CNPY3 COIL COL18A1 COL9A2 COMMD3 COQ7 CORO1A CORO1B COX16 COXFA4L3 CPEB4 CPED1 CRACDL CRBN CREB3L2 CREM CRYAB CRYZL1 CSF1R CSF2RA CSF3R CSRNP1 CSRP1 CSTA CSTB CTBP2 CTSB CTSD CTSF CTSL CTTNBP2 CTTNBP2NL CWF19L2 CX3CR1 CXCL2 CXCL3 CXCL8 CXCR4 CYCS CYFIP1 CYRIA CYRIB CYSLTR1 CYSTM1 CYTH1 CYTH2 CYTH4 CYTIP CYTL1 DAAM1 DAB2 DBP DCK DCTPP1 DDB2 DDIT3 DDX17 DDX19B DDX46 DDX5 DEDD2 DEF6 DELE1 DEMA1 DENND3 DHRS1 DHRS3 DHRS7 DHRS9 DHX29 DHX36 DIAPH2 DLEU7 DMXL2 DNAJA1 DNAJB1 DNAJB12 DNAJB4 DNAJB9 DNAJC10 DNAJC30 DNASE2 DOCK4 DOCK8 DOK1 DOK2 DONSON DPH5 DPYSL2 DR1 DRAM1 DSE DST DUSP10 DUSP2 DUSP3 DUSP4 DYNC1I2 DYNLL1 EAPP ECI2 EDEM1 EED EGR2 EGR3 EIF3F EIF4A1 EIF4EBP1 EIF5A ELK3 ELL2 ELOC ELP2 EMD EMILIN2 EML4 EMP3 ENO1 ENPP1 ENTPD1 EPB41L2 EPB41L3 EPS8 ERCC1 ERO1A ESD ETF1 ETNK1 ETV5 EVI2A EVI2B EVL EZR F13A1 FAABTP FABP3 FABP5 FAM110B FAM135A FAM149A FAM20A FAM20C FAM217B FAM219B FAM228B FAM3B FAM53C FAM91A1 FAR2 FBXO4 FCGR1A FCGR2A FCGR2B FCHO2 FEZ2 FFAR4 FGD2 FGD3 FGF20 FGR FHL3 FILIP1L FKBP2 FKBP4 FLI1 FLNA FMNL3 FN1 FNBP4 FNDC3B FNIP1 FNIP2 FNTA FOSB FOSL2 FOXN3 FOXP1 FPR3 FRMD4A FSAF1 FSCN1 FTH1 FTL FUCA1 FXYD5 G0S2 GABARAP GABARAPL1 GADD45B GALNT1 GALT GAPDH GATAD1 GATM GBE1 GBP2 GCC2 GCDH GCHFR GFAP GGNBP2 GIMAP1 GIMAP2 GIMAP4 GIMAP6 GK GLA GLCE GLDN GLIPR1 GLIPR2 GLT8D1 GLUL GNA13 GNB4 GNG10 GNG7 GNS GOLGB1 GON4L GPANK1 GPATCH11 GPI GPN3 GPNMB GPR183 GPR34 GPR84 GPSM3 GPX3 GRAMD1A GRID2 GRINA GSTM3 GSTM4 GSTO1 GTF3C6 GUK1 H2AC6 H2AJ H2AX H2AZ1 H2BC21 HACD3 HACD4 HAVCR2 HBB HBEGF HCFC1R1 HDAC5 HDAC9 HERC2 HHEX HIBCH HIF1A HK2 HLA-DMB HLA-DQA1 HLA-DQA2 HLA-DQB2 HLA-DRB5 HLA-E HMGB2 HMGCL HMGN2 HMOX1 HP1BP3 HPCAL1 HPGDS HPS4 HS3ST1 HSBP1 HSP90AA1 HSP90B1 HSPA1A HSPA1B HSPA5 HSPA6 HSPA8 HSPB1 HSPBAP1 HSPD1 HSPE1 HSPH1 HTRA1 HVCN1 HYAL2 HYOU1 ICAM1 ID3 IER3 IER5 IFFO1 IFI16 IFI27 IFI30 IFI6 IFIT1 IFIT2 IFIT3 IFITM2 IFITM3 IFNGR1 IFRD1 IGF1 IGSF21 IGSF6 IL10 IL13RA1 IL16 IL17RA IL18 IL1B IL1RN IL4I1 IL6ST IMPACT INF2 ING4 INKA1 INPP5D INSIG1 IPCEF1 IQGAP1 IQGAP2 IRAG2 IRAK1 IRF1 IRF2 IRF2BPL IRF5 IRF7 IRF8 ISCA1 ISCU ISG15 ISG20 ITM2B ITM2C ITPR2 IVD IVNS1ABP IWS1 JAM2 JARID2 JKAMP JOSD1 JUND KCNAB2 KCNMB1 KCNQ3 KDM6B KIF20B KIFC3 KIN KLF10 KLF3 KLF4 KLF6 KLHDC2 KLHL5 KYNU LARP7 LAT2 LBR LCP1 LCP2 LDHA LENG1 LEPROT LGALS1 LGALS3 LILRA2 LILRA4 LILRB1 LILRB2 LILRB3 LILRB4 LIMD2 LITAF LMBRD1 LMNA LMO2 LNPEP LPAR5 LPAR6 LPCAT1 LPCAT2 LPIN2 LPL LRMDA LRRC59 LRRC8C LRRFIP1 LRRK1 LSM8 LSP1 LST1 LTC4S LUC7L3 LUZP1 LY6E LY86 LYL1 LYRM4 LYSMD2 LYZ MACO1 MAF MAFB MAFF MAGED2 MAGEF1 MAGEH1 MAML1 MANF MAP1LC3B MAP1S MAP2K3 MAP3K8 MAP4K4 MAP7D3 MARCHF1 MARCKS MARCKSL1 MAST3 MAT2A MCCC1 MCF2L MDM4 MED11 MEF2A MEF2C MEST METRNL METTL17 METTL9 MFSD11 MGAT1 MGAT4A MGME1 MGST2 MIA3 MIDN MIF MIF4GD MILR1 MIMS1 MINDY2 MIS18BP1 MITD1 MKNK1 MKNK2 MLXIPL MMP14 MORC3 MORF4L2 MPEG1 MPHOSPH10 MPHOSPH6 MPHOSPH8 MPP1 MPPE1 MPZL1 MRPS18B MRPS30 MRPS6 MS4A4A MSL3 MSLN MSR1 MT-ATP8 MT-ND2 MT-ND4L MT-ND6 MT1E MT1F MT1G MT1X MT2A MT3 MTAP MTDH MTERF4 MTHFD1L MTURN MTUS1 MX2 MXD1 MXD4 MYADM MYCBP2 MYO1F MYO1G MYO5A MYOZ1 N4BP2L2 NAA20 NAA25 NAGK NAMPT NANS NAP1L1 NAP1L4 NAPA NAV3 NBEAL1 NBL1 NCK1 NCKAP1L NCOR1 NDEL1 NDRG1 NDRG2 NDUFA6 NECTIN2 NEDD9 NEK6 NEMF NFIL3 NFKB1 NFKBIA NFKBID NFKBIZ NHLRC3 NKTR NLRP3 NME1 NME2 NME3 NOP16 NOP53 NR4A1 NR4A2 NR4A3 NRP1 NRP2 NSD1 NSD3 NSL1 NSMCE3 NSUN5 NT5C NTAN1 NTPCR NUAK1 NUB1 NUCB2 NUDT16L1 NUDT3 NUP107 NUP42 NUPR1 OARD1 OAS1 OAS2 OAS3 OCIAD2 OFD1 OLFML3 OSBPL11 OSBPL1A OSGEP OSM OSTC OTOA OTUD1 OTULINL OXLD1 OXR1 P2RX7 P2RY11 P2RY12 P2RY13 P2RY6 P4HA1 P4HB PABIR1 PABPC4 PACS2 PADI2 PAG1 PAICS PALD1 PANK2 PAQR8 PARVB PCBD1 PCED1B PCF11 PCM1 PDE4A PDE4B PDE4DIP PDIA4 PDLIM2 PER1 PEX39 PGK1 PGM2 PHF14 PHF23 PHLDA1 PIGBOS1 PIH1D1 PILRA PIM3 PIP4P1 PIP5K1B PKIB PKM PKN2 PLA2G15 PLAAT3 PLAU PLAUR PLCB2 PLCG2 PLD4 PLEC PLEK PLEKHA3 PLEKHO1 PLIN2 PLP2 PLPP1 PLSCR1 PLTP PLVAP PLXDC2 PLXNC1 PLXND1 PMAIP1 PMEPA1 PMP22 PMPCB PMS1 PNISR PNN PNP POLD4 POLE4 POLK POLR2B POLR2J3 POLR2L POU2F2 PPDPF PPIF PPM1K PPP1R14B PPP1R15A PPP6R2 PRAG1 PRAM1 PRCP PRDM1 PRKCD PRKD3 PRKX PRMT2 PRNP PRP4K PRPF38B PRRG4 PSIP1 PSMA6 PSME2 PSRC1 PTAFR PTCRA PTGER4 PTGS1 PTGS2 PTK2B PTPN1 PTPRC PTS PTTG1 PURA PYCARD PYCR2 PYM1 QPRT RAB13 RAB20 RAB29 RAB31 RAB32 RAB42 RAC1 RAC2 RALA RAMP1 RANBP2 RAP1B RAP2B RASAL2 RASAL3 RASGEF1B RASGRP3 RASSF5 RBKS RBM25 RBM4 RBM47 RBM5 RBM6 RCN2 RCSD1 RDH14 REEP4 REL REST RFC2 RGCC RGL2 RGS10 RGS12 RGS18 RGS19 RGS2 RHBDF2 RHOB RHOBTB3 RICTOR RILPL2 RIN2 RIPK2 RNASE1 RNASE2 RNASET2 RNF144B RNF149 RNF166 RNF216 RNFT1 ROGDI RPL13A RPL21 RPL23 RPL7L1 RPP38 RPS17 RPS20 RPS4Y1 RPS6KA1 RPS6KA4 RSBN1 RSBN1L RSRP1 RTCB RTF1 RTF2 RTN2 RTN4 RTTN RUBCNL RUNX3 RXRA S100A10 S100A13 S100A4 S100A6 S100A8 S100A9 S100B SALL1 SAMD9 SAP30 SARAF SAT1 SATB1 SCAF11 SCAMP2 SCARB2 SCD SCFD1 SCIN SCO2 SCPEP1 SCRN2 SDAD1 SDC2 SDCBP SDCCAG8 SDF2L1 SDS SEC11A SEC61B SEC61G SELENBP1 SELENOK SELENOP SELL SELPLG SEMA4D SEPHS2 SEPTIN9 SERPINF1 SERTAD1 SERTAD2 SERTAD3 SESN1 SESN3 SF3B1 SFMBT2 SFXN3 SGPL1 SH3BGRL3 SH3BP5 SH3KBP1 SHISA5 SHISAL2A SHPRH SHTN1 SIGLEC14 SIGLEC7 SIGLEC8 SINHCAF SIPA1 SKAP2 SLAMF8 SLC11A1 SLC16A10 SLC18B1 SLC1A3 SLC1A5 SLC25A19 SLC25A37 SLC25A45 SLC29A1 SLC29A3 SLC2A3 SLC2A5 SLC31A2 SLC39A10 SLC39A3 SLC40A1 SLC43A2 SLC43A3 SLC4A7 SLC67A1 SLC6A6 SLC7A5 SLC7A6OS SLC8A1 SLC9A9 SMAP2 SMARCC2 SMC3 SMIM3 SMPDL3A SMYD4 SNAI3 SNAP23 SNAPC1 SNCA SNRPN SNW1 SNX10 SNX18 SNX9 SOCS3 SOCS6 SOD2 SORBS3 SORL1 SORT1 SOWAHD SPATA13 SPATA6 SPECC1 SPG7 SPHK1 SPIDR SPSB3 SPTLC2 SQSTM1 SRFBP1 SRGAP2 SRGAP2B SRGAP2C SRGN SRPRA SRSF5 SRSF8 SSPN ST14 ST3GAL6 ST6GAL1 ST6GALNAC6 STAB1 STING1 STK17A STK17B STK4 STMN1 STX11 STX4 STXBP3 SUSD3 SVBP SYAP1 SYNDIG1 SYNGR1 SYNJ2BP SYNRG SYT17 TAF6 TAF7 TAGLN2 TAL1 TAMALIN TAPBPL TATDN3 TBC1D12 TBC1D22A TBC1D4 TBCC TBXAS1 TCEAL9 TCN2 TENT5A TERF1 TERF2IP TES TFRC TGFB1 TGFBI TGFBR1 TGIF1 TGS1 THBD THBS1 THUMPD1 TIAM1 TIFA TIGAR TIMM17A TIMP1 TIPARP TIPE2 TLE5 TLN1 TLN2 TLR10 TLR3 TLR7 TM2D3 TM6SF1 TM7SF3 TM9SF2 TMBIM4 TMED5 TMEM106C TMEM109 TMEM119 TMEM154 TMEM156 TMEM167A TMEM176A TMEM176B TMEM192 TMEM223 TMEM243 TMEM39B TMEM52B TMEM70 TMEM80 TMEM86A TMIGD2 TMIGD3 TMSB10 TMT1A TMX1 TNF TNFAIP2 TNFAIP3 TNFAIP8 TNFRSF14 TNFRSF1A TNFRSF1B TNFRSF21 TNFSF10 TNFSF13 TNRC6B TOM1 TOMM5 TP53I11 TPD52L2 TPI1 TPM4 TRAF3IP3 TRAPPC12 TREM1 TREM2 TRIM13 TRIM38 TRIM56 TRIP11 TSNAX TSPAN4 TSTD1 TTC14 TTC7A TTF1 TTYH3 TUBA1C TUBB2A TUBB4B TUT4 TXN TYMP U2AF1 UBA7 UBE2D3 UBE2E2 UBE2S UBE2W UBXN11 UFL1 UNC50 UNC93B1 UPF2 UPP1 UQCC2 UQCRQ USP15 USP36 USP6NL UTP6 UTRN UVRAG UXS1 VAMP2 VAMP5 VARS1 VAT1 VCAN VEGFA VIM VMO1 VSIR WAPL WASF2 WDFY2 WDFY4 WDR70 WIPF3 WNT5A XBP1 XPA XPC YBX3 YIPF4 YPEL5 YTHDC2 YWHAH ZBTB20 ZBTB38 ZC3HAV1 ZDHHC21 ZDHHC24 ZFAND2A ZFAND5 ZFHX3 ZFTRAF1 ZKSCAN1 ZMAT3 ZMIZ1 ZMYND15 ZNF106 ZNF148 ZNF22 ZNF24 ZNF302 ZNF32 ZNF331 ZNF430 ZNF467 ZNF503 ZNF518A ZNF562 ZNF580 ZNF652 ZNF688 ZNF791 ZNF83 ZNF846 ZNG1E ZRANB2 ZYX
Column: elife-77335-supp2.xlsx-mg-TAM_2-gene

Genes (589): ABCA1 ABCE1 ABHD5 ACADVL ACBD3 ACOT13 ACP5 ACTN1 ADM ADSS2 AGPAT2 AHNAK AKIRIN2 AKR7A2 ALDOA ANG ANKRD11 ANKRD13D ANP32B ANXA11 AP1S2 APOBR APOC2 AREG ARF6 ARHGAP18 ARHGAP9 ARL2 ARL4C ATF3 ATG101 ATG16L2 ATIC ATP13A3 ATP5F1D ATP6AP2 ATP6V0C B3GNT5 BAG1 BAG3 BASP1 BAZ1A BCAT1 BCL2A1 BCL7B BEX3 BHLHE40 BIN2 BLOC1S4 BLVRA BNIP2 BNIP3 BRI3 BTG1 BTG2 BTN3A2 C1QA C1QBP C1QC C1orf162 CAMK1 CAPNS1 CARD19 CCDC106 CCL2 CCL20 CCL3 CCL3L3 CCL4 CCL4L2 CCL5 CCNI CD163 CD48 CD52 CD59 CD63 CD69 CD83 CEBPB CEBPD CFAP68 CH25H CHI3L1 CHTF8 CITED2 CLEC11A CLEC5A CLK1 CLTA CLTB CLU CMIP COA8 COMMD10 COPS6 COQ2 COTL1 COX5A COXFA4L3 CPT2 CPVL CREG1 CRELD2 CREM CRYAB CSRNP1 CST3 CSTB CTCF CTSA CTSD CXCL2 CXCL3 CXCL8 CYRIB CYTIP DAZAP1 DCTN6 DEDD2 DEK DERL2 DNAJB1 DNAJB4 DNAJB9 DNMT1 DOK2 DONSON DRAM2 DUSP1 DUSP2 DUSP6 EAPP ECH1 EFHD2 EGR1 EGR2 EGR3 EIF2AK1 EIF3A EIF4A3 EIF4EBP1 ELL2 EMILIN2 ENO1 EPHX1 EPN1 ERBIN ERICH1 ERO1A ETS2 F13A1 FABP3 FAM3C FAM50A FBP1 FCGBP FCGR3A FDX1 FHIT FKBP4 FLNA FMNL2 FNDC3B FOLR2 FOS FOSB FOSL2 FOXP1 FTH1 FUCA1 FXN G0S2 GABPB1 GADD45G GADD45GIP1 GCHFR GFAP GNA13 GNA15 GNAI2 GOLGA2 GOLPH3 GPNMB GPR137B GPX3 GRB2 GRINA H2AX H2AZ2 H4C3 HACD4 HAMP HBB HCCS HDHD5 HEBP2 HERC5 HEXB HIGD1A HK2 HLA-DMA HLA-DQA1 HLA-DQA2 HLA-DQB2 HLA-DRB5 HMG20B HMGA1 HMOX1 HNRNPA0 HNRNPAB HNRNPD HNRNPU HPCAL1 HSF1 HSP90AA1 HSP90B1 HSPA1A HSPA1B HSPA6 HSPB1 HSPH1 ICAM1 ICAM3 ID3 IDH1 IDH2 IER2 IER3 IER5 IFI27 IFI6 IFIT1 IFIT2 IFIT3 IFITM2 IFNGR2 IFRD1 IGFLR1 IKZF1 IL1B IL1RN IQGAP1 IQGAP2 IREB2 IRF1 IRF7 IRF8 IRS2 ISG15 ISG20 ISG20L2 JAK1 JPT1 JUN JUNB JUND KCNK6 KDELR2 KDM6B KHDRBS1 KIF5B KLF4 KLF6 LAPTM4A LCP1 LCP2 LGALS1 LGMN LILRA4 LIMS1 LRRFIP1 LSP1 LY6E LYSMD2 LYZ MACROH2A1 MAD1L1 MAF1 MAFB MAFF MALT1 MAP1LC3B MAP1S MAP2K1 MAP2K3 MAPK1 MARCHF5 MARCKSL1 MBD2 MBOAT7 MCL1 MCMBP MCUB METTL9 MGAT1 MGLL MIF MIMS1 MLEC MMD MPC1 MPC2 MPEG1 MPHOSPH6 MRPL37 MRPL57 MRPS30 MRPS34 MS4A4A MS4A6A MSRA MT-ATP8 MT-ND6 MT1E MT1G MT1X MT2A MTCH1 MTDH MTPN MX1 MXD1 MYADM MYDGF MYO1G MYO5A MZT1 MZT2B NAF1 NANS NBDY NBEAL1 NCF1 NCF2 NCOA3 NDUFA11 NDUFA13 NDUFB8 NDUFC2 NDUFS2 NECTIN2 NFIL3 NFKBIA NFKBID NFKBIE NFKBIZ NLRP3 NME2 NMRK1 NPTN NR4A1 NR4A2 NR4A3 NRP2 NSMCE4A NTPCR NUPR1 OAS3 OCIAD2 ODC1 ODF2L OGFR OGFRL1 OSBPL8 OSCAR OSM OTOA OTUD1 P2RY6 P4HB PARVB PCBP1 PCCB PDLIM2 PDXK PEBP1 PFKP PFN1 PGP PHLDA1 PIM3 PITHD1 PITPNA PLA2G7 PLAC8 PLAU PLAUR PLBD1 PLD4 PLIN2 PLK3 PLTP PNPLA2 PNPO PNRC1 PNRC2 POP7 POR PPIF PPP1R15A PPP2CA PRDM1 PRELID1 PRPF40A PRRG4 PRXL2A PRXL2C PSENEN PSMA2 PSMD12 PSMD3 PTAFR PTEN PTGER4 PTGS2 PTP4A2 PTPN12 PTS PYM1 RAB31 RAB32 RAB42 RAB5C RAB5IF RAC1 RALA RALY RANBP1 RAP2B RBBP6 RBKS RELB REXO2 RGCC RGS16 RGS2 RHEB RHOB RHOQ RIPK2 RNF115 RNF126 RPL17 RPL36A RPS10 RTN4 S100A10 S100A6 S100A9 SAP30 SARAF SART1 SCIN SDF2L1 SDF4 SDHAF3 SEC22B SEC61G SELENOP SEPHS2 SERP1 SERPINE1 SERPING1 SERPINH1 SF3A1 SF3B6 SH2B3 SH3BP1 SH3TC1 SHKBP1 SIAH2 SLBP SLC16A3 SLC20A1 SLC25A33 SLC2A3 SLC37A2 SLC6A6 SLC75A1 SLX9 SMAP1 SMC4 SMIM3 SNAPC1 SNRPN SNU13 SNX10 SOCS3 SON SORBS3 SPI1 SPN SQSTM1 SRGAP2C SRM SRSF2 SRSF9 SSRP1 ST14 STAB1 STAT1 STK17A STK17B SYNDIG1 TAP1 TASL TBC1D12 TCEAL9 TCIRG1 TFDP1 TGFBI THBD THBS1 TICAM1 TIMP1 TKT TLNRD1 TMBIM4 TMEM106B TMEM107 TMEM176A TMEM176B TMEM248 TMEM9 TMIGD3 TNF TNFAIP3 TNFRSF21 TNFSF13 TNIP2 TOMM40 TOP1 TPGS1 TPM4 TRA2B TRADD TRIAP1 TRIB1 TRPV2 TSC22D2 TSPAN31 TUBA1A TXNL4A TXNRD1 TYMP UBE2D1 UBE2J2 UBE2S UBL4A UBXN6 UPP1 UQCC2 UQCC3 UQCR11 UQCRFS1 UROD UTP18 VAMP5 VAPA VASP VCAN VEGFA VIM VPS26C VSIG4 VTI1A WAPL WDR1 WDR18 WDR74 WNK1 XBP1 YBX1 YBX3 YWHAH YY1 ZC3HAV1 ZFAND2A ZFAND5 ZFP36 ZFP36L1 ZNF277 ZNF385A ZNF394 ZNF467 ZNF672 ZNF90 ZNG1A
Column: elife-77335-supp2.xlsx-mg-TAM_3-gene

Genes (841): ABHD5 ABL2 ABRACL ACOT13 ACP5 ACTN1 ACTN4 ACY3 ADGRE5 ADGRG1 ADM ADORA3 ADRB2 AFF4 AHCY AHNAK AHR AKIRIN1 ALAS1 ALDOA AMZ2 ANAPC11 ANG ANKRD11 ANXA1 ANXA2 AP1S2 AP2S1 APPL2 AREG ARG2 ARGLU1 ARHGAP12 ARHGAP18 ARHGAP22 ARHGAP24 ARHGAP6 ARHGEF40 ARID5A ARID5B ARL2 ARL4C ARL5B ARLN ARMH1 ARMH4 ARPC4 ARPC5 ASPH ATF3 ATG3 ATOX1 ATP1B1 ATP5ME ATP5MF ATP5MJ ATP5MK ATP5PD ATP5PF ATP5PO AVPI1 AZI2 AZIN2 B3GNT5 B4GALT1 B4GALT4 BAG3 BANF1 BASP1 BCAT1 BCL2 BCL2A1 BCL6 BEX3 BHLHE40 BHLHE41 BIN1 BLOC1S1 BLVRA BLVRB BNIP3 BNIP3L BOLA3 BST2 BTG2 BTG3 C12orf57 C12orf75 C1orf162 C1orf56 C3AR1 C5AR1 C9orf72 CABIN1 CACNA2D4 CACNB4 CACYBP CADM1 CALHM6 CALM3 CALR CAMK1 CARD16 CARHSP1 CASP4 CASS4 CAT CCDC167 CCL2 CCL20 CCL3 CCL3L3 CCL4 CCL4L2 CCL5 CCNH CCNL1 CCRL2 CD163 CD44 CD48 CD52 CD63 CD69 CD83 CD93 CDKN1A CEBPB CEBPD CFD CH25H CHD1 CHI3L1 CHMP1B CHST11 CHSY1 CISD1 CISD2 CITED2 CKB CKS1B CKS2 CLEC11A CLEC2B CLEC5A CLEC7A CLIC4 CLU CMTM6 CNIH4 COL18A1 COL9A2 COMMD9 COX14 COX6B1 COX7A2 COX7B COXFA4L3 CRYAB CSF2RA CSF3R CSGALNACT1 CSNK2B CSRNP1 CSRP1 CST3 CSTA CSTB CTDSP1 CTSD CTSL CTTNBP2 CX3CR1 CXCL16 CXCL2 CXCL3 CXCL8 CXCR4 CYB5A CYSTM1 CYTIP CYTL1 DAB2 DAGLB DBI DCTPP1 DCXR DDT DDX3X DDX41 DDX5 DHRS9 DLEU7 DNAAF1 DNAJB1 DNAJC9 DOK2 DTYMK DUSP1 DUSP2 DUSP4 DUSP6 DYNLL1 ECH1 EGR1 EGR2 EGR3 EIF2S2 EIF4A3 EIF4E EIF4EBP1 EIF5A ELF1 ELL2 ELOB EMC9 EMILIN2 EML4 EMP3 ENO1 EPB41L3 EPC1 EPHX1 EPOR EPSTI1 ERO1A ETFB ETS2 ETV3 EVL F13A1 FABP3 FABP5 FAM149A FAM162A FAM53C FCGR2B FCHO2 FGD4 FKBP1A FKBP2 FKBP4 FLNA FNDC3B FOS FOSB FOXP1 FPR1 FPR3 FRMD4A FSCN1 FTL FUCA1 G0S2 GAB3 GABARAPL1 GABPB1 GADD45B GADD45G GALM GAPDH GBE1 GBP1 GCHFR GCLC GIMAP7 GLA GLDN GLIPR2 GLS GMFG GNG10 GNG7 GNLY GPI GPNMB GPR183 GPR82 GPR84 GSTM2 GSTO1 GSTP1 GTF2B GTF3C6 GYG1 H2AJ H2AZ1 H2AZ2 H2BC21 H4C3 HAVCR2 HBB HBEGF HCFC1R1 HIF1A HIVEP3 HK2 HLA-DQA1 HLA-DQA2 HLA-DQB2 HLA-DRB5 HMGB2 HMGN2 HMOX1 HNMT HNRNPA0 HPSE HSBP1 HSP90AA1 HSP90B1 HSPA1A HSPA1B HSPA6 HSPB1 HSPD1 HSPE1 HSPH1 HYOU1 ICAM1 ID2 ID3 IDH1 IDI1 IDS IER2 IER3 IER3IP1 IFI27 IFI35 IFI44L IFI6 IFIT1 IFIT2 IFIT3 IFITM2 IFITM3 IFNLR1 IFRD1 IGSF21 IKZF1 IL10 IL1A IL1B IL1RN IL6 IL6R IL6ST IPCEF1 IQGAP1 IQGAP2 IRF7 IRF8 IRS2 ISG15 ISG20 ISG20L2 ITGAV ITGAX ITPR2 ITPRIP JDP2 JMJD6 JUN JUNB JUND KCNAB2 KCNMB1 KDM6B KIF22 KLF10 KLF2 KLF4 KLF6 KLF7 KLHL6 KYNU LAMTOR5 LCP1 LCP2 LDHA LDLRAD4 LGALS1 LGALS3 LGALS3BP LILRA2 LILRA4 LILRB2 LIMS1 LMAN1 LPAR5 LPCAT2 LPIN2 LPL LRCH1 LSM3 LSM4 LSM5 LSP1 LY6E LYZ MAFF MANBA MANF MAP2K3 MAP3K8 MARCHF3 MARCKSL1 MAST3 MAT2A MBP MBTPS1 MCF2L MCL1 METRNL MICOS10 MID1IP1 MIDN MIF MIOS MLF1 MLXIPL MMD MMP14 MNDA MPEG1 MRPL12 MRPL23 MRPL28 MRPS12 MS4A6A MT-ATP8 MT-CYB MT-ND3 MT-ND4L MT-ND5 MT-ND6 MT1E MT1F MT1G MT1X MT2A MTURN MX1 MX2 MYADM MYC MYL12A MYO1E MYO1G MZT2A NAA38 NAB2 NAF1 NAV3 NBEAL1 NCK2 NCOA7 NDRG1 NDUFA1 NDUFA11 NDUFA12 NDUFA13 NDUFA6 NDUFAF2 NDUFB8 NDUFC2 NDUFS6 NEDD8 NEDD9 NFAT5 NFATC1 NFE2L2 NFIC NFIL3 NFKB2 NFKBIA NFKBID NFKBIZ NLRP3 NME1 NOPCHAP1 NR4A1 NR4A2 NR4A3 NRP1 NRP2 NRROS NT5C3A NTPCR NUAK1 NUCB2 NUDT1 NUDT4 NUPR1 OAS2 OAS3 OCIAD2 ODC1 OGFRL1 OLFM2 OLR1 OSM OSTC OTUD1 OXR1 P2RY12 P2RY13 P4HB PADI2 PAICS PALD1 PANX1 PAPOLG PARVB PCBD1 PCF11 PCNA PDCL3 PDE3B PDE4B PDGFB PDIA4 PDIA6 PDK4 PELI1 PET100 PGAM1 PGD PGK1 PHACTR1 PHC2 PHLDA1 PHPT1 PKIB PKM PLAU PLAUR PLCB2 PLD4 PLEK PLEKHG2 PLIN2 PLK3 PLP2 PLPP1 PLTP PLVAP PLXDC2 PLXNC1 PLXND1 PMAIP1 PMEPA1 PMP22 PNRC1 PNRC2 POLE4 POLR2E POLR2F POLR2H POLR2I POLR2L POP7 POU2F2 PPDPF PPIB PPP1R10 PPP1R14B PPP1R15A PPP1R15B PRAM1 PRDM1 PRELID1 PRKCD PRXL2C PSMA2 PSMA7 PSMB2 PSMB3 PSMB9 PSME1 PSME2 PTAFR PTCRA PTGER4 PTGS2 PTMA PTPRE PTTG1 RAB13 RAB20 RAB42 RAB8B RAC2 RAE1 RALA RAMP1 RANBP2 RANBP9 RAPGEF2 RASGEF1B RASSF5 RBBP6 RBKS REL RGCC RGS1 RGS12 RGS16 RGS18 RHBDF2 RHOB RHOBTB3 RILPL2 RIN2 RNASE1 RNASE2 RNASET2 RNF139 RNF166 RNF168 RNF181 RNPEPL1 ROMO1 RPA3 RPL17 RPL26 RPL36A RPL41 RPL7 RPS10 RPS17 RPS26 RRAGA RTTN RUNX1 RXRA S100A1 S100A10 S100A4 S100A6 S100A8 S100A9 S100B SAE1 SALL1 SCD SDC2 SDF2L1 SDHD SDS SEC61B SEC61G SELENOK SELENOP SEPTIN9 SERF2 SERPINB9 SERPINE1 SERPING1 SERTAD1 SF3B5 SGK1 SGPL1 SH3BGRL3 SH3BP5 SHISA5 SHTN1 SKA2 SKIL SLC11A1 SLC15A4 SLC16A10 SLC25A25 SLC25A33 SLC25A37 SLC31A2 SLC38A2 SLC40A1 SLC43A3 SLC44A2 SLC48A1 SLC7A5 SMAP2 SMC4 SMYD4 SND1 SNRPD2 SNRPE SNRPG SNX10 SNX6 SNX9 SOCS3 SOCS6 SOD2 SORL1 SPATA13 SPECC1 SPRY1 SPRY2 SPTLC2 SRGAP2 SRGAP2B SRGAP2C SRGN SRP9 SRRM2 SRSF2 SRSF5 SRSF7 SSB SSH2 SSR4 ST14 ST6GAL1 STAB1 STAT1 STAT2 STK38L STMN1 STX11 STX4 SUSD3 SYAP1 SYNDIG1 SYTL3 TAGAP TAGLN2 TAL1 TALDO1 TAMALIN TASL TBC1D12 TBC1D14 TBCA TCEAL9 TCN2 TCOF1 TDP2 TENT5A TES TFDP1 TFRC TGFBI THAP2 THBS1 TIMM13 TIMM8B TIMP1 TIPARP TIPE3 TKT TLE5 TLN2 TLR10 TLR3 TM6SF1 TMEM106C TMEM107 TMEM119 TMEM141 TMEM156 TMEM167A TMEM258 TMEM52B TMIGD2 TMIGD3 TMSB10 TMT1A TNF TNFAIP3 TNFAIP8 TNFRSF10B TNFRSF14 TNFSF10 TNFSF9 TOR3A TPI1 TRA2B TRAPPC2L TREM1 TREML1 TRIAP1 TRIB1 TSC22D2 TSC22D3 TSPAN14 TSPAN4 TTC7A TUBA1C TUBB TUT7 TXN TXNDC17 TXNIP TYMP UBAC2 UBE2L6 UBL5 UGP2 UPP1 UQCC2 UQCC5 UQCR10 UQCR11 UQCRC1 UQCRH UQCRQ USP53 USP6NL VAMP5 VAMP8 VCAN VEGFB VIM VKORC1 VMA21 VPS37B WDR74 WDR91 WIPF3 XBP1 YARS1 YBX3 YME1L1 ZBED11 ZBTB1 ZC3H12A ZFAND2A ZFAND5 ZFHX3 ZFP36 ZFP36L1 ZFP36L2 ZMAT3 ZNF267 ZNF277 ZNF331 ZNF503 ZNF90 ZNHIT3
Column: elife-77335-supp2.xlsx-IL1B_mg-TAM-gene

Genes (656): A1BG ABCA1 ABHD5 ABI3 ABRACL ACOT9 ACP5 ACSL1 ADA2 ADAM28 ADAR ADGRE5 ADGRG1 ADM ADPRS ADRB2 AIDA AK1 AK2 AKIRIN2 ALDOA ANAPC15 ANG ANKRD22 ANXA1 APH1B APMAP APOBEC3A APOBEC3G APOE APOL1 APOL2 APOL3 APOL6 APPL1 APPL2 ARHGAP27 ARHGEF10L ARHGEF3 ARL3 ASCL2 ASPH ATF3 ATF5 ATP13A1 ATP13A3 ATP2A2 ATP2B1 ATP5PO AXL AZI2 B2M BAG1 BAG3 BAK1 BARD1 BATF3 BAZ1A BCAT1 BLTP1 BLVRA BLVRB BLZF1 BNIP3 BNIP3L BST2 C12orf75 C1GALT1 C1orf56 C2 C6orf62 CADM1 CALCOCO2 CALHM6 CAMK2D CAMSAP2 CARD11 CARD16 CARHSP1 CASP1 CASP7 CBR1 CCDC85B CCL20 CCL3 CCL3L3 CCL4 CCL4L2 CCND3 CCR1 CD2AP CD40 CD44 CD47 CD48 CD52 CD58 CD69 CD7 CD93 CGAS CHI3L1 CHMP5 CHST12 CIITA CIMAP1B CIRSR CLEC11A CLEC4E CLIC4 CLU CMKLR1 CMPK2 CNP CNRIP1 CPVL CREG1 CSNK1G2 CSNK2B CSTB CUL1 CXADR CXCL10 CXCL11 CXCL2 CXCL3 CXCL8 CXorf38 CYBRD1 CYLD CYP19A1 CYRIA CYTL1 DAPP1 DDX60 DDX60L DEDD DENND1B DHX58 DLEU7 DLGAP4 DNAAF1 DNAJA1 DNAJA4 DNAJB1 DNAJB4 DNAJB9 DNPEP DOK2 DRAM1 DRAP1 DTX3L DUSP2 DUSP6 DYNC1H1 DYNLT1 EBI3 EEPD1 EGR1 EGR2 EGR3 EHD4 EIF1 EIF2AK2 EIF3L EIF4B EIF4EBP1 ELF1 ENO1 EPHB2 EPSTI1 ERAP2 ERO1A ETV6 ETV7 F13A1 FABP3 FABP7 FAM162A FAM78A FAS FBXO6 FCGR2B FGD2 FGD3 FGL2 FHL3 FKBP5 FMNL2 FOLR2 FUCA1 FYTTD1 GALM GAPDH GATM GBE1 GBP1 GBP2 GBP3 GBP4 GCH1 GCHFR GET1 GFAP GIMAP2 GIMAP4 GIMAP6 GIMAP7 GLDN GMPR GNA13 GNG5 GPI GPNMB GPR132 GPR65 GPR84 GPX3 GTPBP1 H1-2 H2AJ H2AZ1 H4C3 HAMP HCK HELZ2 HERC5 HERC6 HERPUD1 HES4 HESX1 HEXD HK2 HLA-A HLA-C HLA-DQA2 HLA-E HLA-F HSD17B12 HSD17B14 HSH2D HSPA1A HSPA1B HSPA6 HSPB1 HYI ICAM2 IER3IP1 IER5 IFI16 IFI27 IFI35 IFI44 IFI44L IFI6 IFIH1 IFIT1 IFIT2 IFIT3 IFIT5 IFITM1 IFITM2 IFITM3 IFNLR1 IGFLR1 IGSF8 IKBKE IL10RA IL12RB1 IL15 IL15RA IL1RN IL4I1 IRF1 IRF2 IRF5 IRF7 IRF9 ISG15 ISG20 ITGA4 ITGAE ITGAL ITM2C ITPRIPL2 JAK2 JAZF1 KCNAB2 KIAA0040 KIF22 KLF2 KRT10 LACTB LAP3 LCP2 LDHA LGALS1 LGALS3 LGALS3BP LGALS9 LILRA4 LILRB1 LILRB2 LIMK2 LMNA LMO2 LRRK2 LSP1 LY6E LYN LYSMD2 MAD2L1BP MAF MAFB MARCKS MARCKSL1 MAX MBIP MDK MIA3 MIF MIIP MKKS MLKL MMP2 MNDA MOV10 MPHOSPH6 MRPL17 MRPS18B MRPS18C MRPS6 MS4A4A MSLN MSR1 MT-CO3 MT-CYB MT-ND4 MT1E MT1F MT1G MT1X MT2A MTHFD2 MTSS1 MVP MX1 MX2 MYADM MYD88 MYOF MZT2A N4BP1 NAA25 NADK NAGK NAPA NAPSA NAV3 NBEAL1 NCF1 NCOA7 NDRG1 NDUFA11 NDUFAF2 NDUFB8 NECTIN2 NEDD9 NEXN NMI NPM3 NRIP1 NRP1 NSMCE1 NT5C3A NUB1 NUCB2 NUDT2 NUP62 OAS1 OAS2 OAS3 OASL OAT ODAD3 OGFR OLFML2B OLFML3 ORAI3 P2RY13 P2RY6 P4HA1 PAICS PANK2 PAPOLG PAQR8 PARP10 PARP12 PARP14 PARP9 PARVB PATL1 PCGF5 PCNX2 PDGFB PECAM1 PGK1 PHACTR1 PHACTR2 PHACTR4 PHF11 PHLDA1 PIK3AP1 PIM3 PKIB PLAAT3 PLAAT4 PLAC8 PLAU PLEC PLEK PLEKHO1 PLIN2 PLP2 PLSCR1 PLTP PLXND1 PMAIP1 PML PMP22 PNPT1 POLR2H POLR2J POLR2L PPA1 PPM1K PPP2R2A PRADC1 PRDM1 PRDX2 PRKAB1 PRMT5 PROC PRRG4 PSEN2 PSMA3 PSMA4 PSMB10 PSMB8 PSMB9 PSME1 PSME2 PSTPIP2 PTCD3 PTK2B PTPRJ PTS PTTG1 PUS1 PYGL RAB24 RAB42 RAB8A RAB8B RABGAP1L RALA RALB RBCK1 RBKS RBMS2 RBPJ RCBTB2 RCC2 RECQL RELB RERE RGCC RGL1 RGS1 RHOB RICTOR RIGI RNASE1 RNF114 RNF19B RNF213 RPL23 RPS17 RPS4Y1 RSAD2 RTCB RTN1 RTP4 RUBCN RXRA S100A10 S100A8 S100A9 S100B SAMD4A SAMD9 SAMD9L SAMHD1 SCARB2 SCD SCIMP SCLT1 SCO2 SDC2 SEC61G SELENOP SELL SEMA4D SERPINB9 SERPING1 SETX SFT2D2 SGPP1 SH3TC1 SHFL SHISA5 SIGLEC1 SIGLEC14 SLAMF8 SLC15A4 SLC16A10 SLC31A2 SLC4A7 SLFN12 SLFN5 SMCHD1 SMIM3 SNX10 SNX2 SNX20 SNX6 SOCS1 SP100 SP110 SP140 SP140L SPATS2L SPHK1 SPI1 SPPL2A SPRY1 SPTLC2 SQOR SSB ST3GAL1 ST3GAL5 STAC3 STAT1 STAT2 STAT5A STAT6 STK16 STMN1 STX17 SVIP SWI5 SYNGR1 SYNGR2 TAGAP TAGLN2 TAMALIN TAP1 TAP2 TAPBP TBC1D14 TCEAL9 TCF4 TCIRG1 TDRD7 TENT5A TFEB TFEC TGFB1 TGFBI THBD TICAM1 TIMP1 TLR1 TLR2 TLR3 TMBIM4 TMEM106C TMEM123 TMEM140 TMEM176B TMEM222 TMEM51 TNFAIP2 TNFSF10 TNFSF13 TNFSF13B TNK2 TOB1 TOLLIP TOR1B TOR3A TPI1 TPM4 TRADD TRAFD1 TREM1 TRIM14 TRIM21 TRIM22 TRIM25 TRIM26 TRIM5 TRIM56 TRIM69 TRIP4 TRPM2 TSPAN4 TUBA1A TUBA1C TUBB4B TXNIP TYMP U2AF2 UBA7 UBAC1 UBC UBE2L6 UBE2Z UBP1 UNC93B1 USP15 USP18 UTRN VAMP5 VASH1 VAT1 VIM VKORC1 VRK2 WARS1 XAB2 XAF1 XPO6 XRN1 ZBED11 ZBP1 ZC3H12A ZC3HAV1 ZCCHC2 ZFP36L1 ZNF480 ZNF618 ZNF90 ZNFX1 ZNG1B ZRSR2
Column: elife-77335-supp2.xlsx-IFN_mg-TAM-gene

Paper: PMC9681209 (part 4 of 5)
